Paper: PMC7026418
Source: Rummagene, which extracts columns of genes from supplementary tables. Genes are given as human symbols even where the study used another organism, and not in the table's order.

Column: 41598_2020_59074_MOESM1_ESM.xlsx-1_Genomics_of_Drug_Sensitivity-Unnamed_1
Caption: in some instances leading to the prediction of distinct predictive genomic biomarkers (Supplementary Table **1**)  Supplementary Tables
Genes (57): ABL1 AKT1 APC ASXL1 ATRX BUB1B CACNA1D CCNE1 CDK4 CDKN2C CIC CREBBP CYLD EGFR ERCC3 ERCC5 EXT2 FANCG FGFR3 FH FLT3 GATA3 GNA11 GNAQ GNAS H3C2 HRAS IL7R JAK1 JUN KRAS MAP2K4 MDM2 MDM4 MET MITF MYC MYCN NF1 NFE2L2 NOTCH1 NOTCH2 PDGFRA PMS1 POT1 RAD21 RB1 RET RPL10 SDHC SDHD SMARCA4 SOX2 STK11 TERT TP53 UBR5

Column: 41598_2020_59074_MOESM1_ESM.xlsx-5_Kinome_binding_profiling_10uM-Target
Caption: in some instances leading to the prediction of distinct predictive genomic biomarkers (Supplementary Table **1**)  Supplementary Tables
Genes (359): AAK1 ABL2 ACVR1 ACVR1B ACVR2A ACVR2B ACVRL1 AKT1 AKT2 AKT3 ALK ANKK1 AURKA AURKB AURKC AXL BLK BMP2K BMPR1A BMPR1B BMPR2 BMX BRAF BRSK1 BRSK2 BTK BUB1 CAMK1 CAMK1D CAMK1G CAMK2A CAMK2B CAMK2D CAMK2G CAMK4 CAMKK1 CAMKK2 CASK CDC42BPA CDC42BPB CDC42BPG CDK11A CDK11B CDK13 CDK14 CDK15 CDK16 CDK17 CDK18 CDK2 CDK3 CDK4 CDK5 CDK7 CDK8 CDK9 CDKL1 CDKL2 CDKL3 CDKL5 CHEK1 CHEK2 CHUK CILK1 CIT CLK1 CLK2 CLK3 CLK4 COQ8A COQ8B CSF1R CSK CSNK1A1 CSNK1A1L CSNK1D CSNK1E CSNK1G1 CSNK1G2 CSNK1G3 CSNK2A1 CSNK2A2 DAPK1 DAPK2 DAPK3 DCLK1 DCLK2 DCLK3 DDR1 DDR2 DMPK DSTYK DYRK1A DYRK1B DYRK2 EGFR EIF2AK1 EIF2AK2 EPHA1 EPHA2 EPHA3 EPHA4 EPHA5 EPHA6 EPHA7 EPHA8 EPHB1 EPHB2 EPHB3 EPHB4 EPHB6 ERBB2 ERBB3 ERBB4 ERN1 FER FES FGFR1 FGFR2 FGFR3 FGFR4 FGR FLT1 FLT3 FLT4 FRK FYN GAK GRK1 GRK2 GRK3 GRK4 GRK7 GSK3A GSK3B HASPIN HCK HIPK1 HIPK2 HIPK3 HIPK4 HUNK IGF1R IKBKB IKBKE INSR INSRR IRAK1 IRAK3 IRAK4 ITK KDR KIT LATS1 LATS2 LCK LIMK1 LIMK2 LRRK2 LTK LYN MAK MAP2K1 MAP2K2 MAP2K3 MAP2K4 MAP2K5 MAP2K6 MAP2K7 MAP3K1 MAP3K10 MAP3K11 MAP3K13 MAP3K15 MAP3K19 MAP3K2 MAP3K20 MAP3K3 MAP3K4 MAP3K5 MAP3K6 MAP3K9 MAP4K1 MAP4K2 MAP4K3 MAP4K4 MAP4K5 MAPK1 MAPK10 MAPK15 MAPK3 MAPK7 MAPK8 MAPK9 MAPKAPK2 MAPKAPK5 MARK1 MARK2 MARK3 MARK4 MAST1 MATK MELK MERTK MET MINK1 MKNK1 MKNK2 MST1 MST1R MTOR MUSK MYLK MYLK2 MYLK4 MYO3A MYO3B NEK1 NEK10 NEK11 NEK2 NEK3 NEK4 NEK5 NEK6 NEK7 NEK9 NIM1K NLK NTRK1 NTRK2 NTRK3 NUAK1 NUAK2 OSR1 PAK1 PAK2 PAK3 PAK4 PAK5 PAK6 PDGFRA PDGFRB PDPK1 PHKG1 PHKG2 PI4KB PIK3C2B PIK3C2G PIK3C3 PIK3CA PIK3CB PIK3CD PIK3CG PIKFYVE PIM1 PIM2 PIM3 PIP4K2B PIP4K2C PIP5K1A PIP5K1C PKMYT1 PKN1 PKN2 PLK1 PLK2 PLK3 PLK4 PRKCD PRKCE PRKCH PRKCI PRKCQ PRKD1 PRKD2 PRKD3 PRKG1 PRKG2 PRKX PTK2 PTK2B PTK6 RAF1 RET RIOK1 RIOK2 RIOK3 RIPK1 RIPK2 RIPK4 ROCK1 ROCK2 ROS1 RPS6KB1 SBK1 SGK1 SGK2 SGK3 SIK2 SIK3 SLK SNRK SRC SRMS SRPK1 SRPK2 SRPK3 STK10 STK11 STK16 STK17A STK17B STK24 STK25 STK26 STK3 STK32A STK32B STK32C STK33 STK35 STK36 STK38L STK39 SYK TAOK1 TAOK2 TAOK3 TBK1 TEC TEK TESK1 TGFBR1 TGFBR2 TIE1 TLK1 TLK2 TNIK TNK1 TNK2 TNNI3K TRPM6 TSSK1B TSSK3 TTK TXK TYRO3 ULK1 ULK2 ULK3 VRK2 WEE1 WEE2 WNK1 WNK2 WNK3 WNK4 ZAP70

Column: 41598_2020_Article_59074.nxml--Gene_Name
Caption: catalytic inhibition assay, initially at a 1 μM concentration of the PARP inhibitors (Table **3**)  Validation of the most potent interactions identified in the in vitro binding assay at 10 μM (see Methods, Fig. 2, Supplementary Table 5) using an orthogonal assay that directly measures kinase catalytic activity using a widely-validated radiometric assay40DYRK1BCDK16PIM3DYRK1AHIPK1MYLK4AURKBHIPK2PIM1CSNK2A1LATS2CSNK2A2CITHASPINCDK4HIPK3TSSK3PIK3C3PIM2STK17A
Genes (20): AURKB CDK16 CDK4 CIT CSNK2A1 CSNK2A2 DYRK1A DYRK1B HASPIN HIPK1 HIPK2 HIPK3 LATS2 MYLK4 PIK3C3 PIM1 PIM2 PIM3 STK17A TSSK3
